Paper: PMC6642190
Gene lists read by software from the paper's tables and supplementary files (Rummagene). Names were converted to human gene symbols, whatever the organism studied; row order is not kept.

Column: 41598_2019_46848_MOESM1_ESM.docx-0-Gene
Caption: the GSK3β inhibitor treatment conditions for the hiPSC line confirmed to be pluripotent (Fig. S**1A–D**)  Supplemenatry information
Genes (7): CDX2 GAPDH HOXA13 HOXD13 KRT13 SOX17 TJP1
